Source: Rummagene, which extracts columns of genes from supplementary tables. Genes are given as human symbols even where the study used another organism, and not in the table's order.

Genes (11): ACTB, COL1A1, EGLN1, EGLN3, GAPDH, HIF1AN, HPRT1, SIAH2, SMAD3, SMAD7, TFRC
Column: JRMS-25-84.nxml--Gene_Name
Caption: Human and mouse exon junction primers [**Table 1**]  The sequence of primers for human and mouse genesTGFβ1SMAD3SMAD7COL1A1HIF1αEGLN1EGLN3HIF1ANSIAH2GAPDHACTBTFRCHPRT

Paper: PMC7698384
